Paper: PMC4710461
Gene lists read by software from the paper's tables and supplementary files (Rummagene). Names were converted to human gene symbols, whatever the organism studied; row order is not kept.

Column: pone.0146687.s001.doc-0-Amplicon
Caption: loop of the env gene to provide viral co-receptor use information (Fig A in **S1 File**)  Fig A: Overview of amplicon locations. Reference amplicon sizes (incl. adapters and MIDs) are as follows: (A) RTP1 = 419 bp, RTP2 = 510 bp, RTP3 = 400 bp, RTP4 = 599 bp, RTP5 = 558 bp, RTP6 = 434 bp; (B) V3A = 465 bp, V3B = 423 bp. Fig B: HQ reads and aligned reads distribution. I) The number of HQ reads, aligned and not aligned, per sequencing region of the PTP for each site II) The percent composition of total sequencing reads (in brackets below the site name) obtained from each amplicon at each site using region 3 as a representative example. Fig C: AVA software screen shot of the global alignment of sample 3 from site 31 of low frequency mutation RT215. Population sequencing indicated the possibility of amino acids Threonine (ACT), Tyrosine (TAT), Serine (TCT), and Asparagine (AAT) at codon 215 in the reverse transcriptase. These could not be further resolved, as the codon nucleotides cannot be phased. The 454 pyrosequencing reads resolved the actual variant codon compositions: 52.0% TAT (Tyr), and 46.9% ACT (Thr) (only mutations present at >1% included). The variants TCT (Ser) and AAT (Asn) could not be detected. Table A: Overview of sample viral titers and clades used for this study. 30 HIV-1 subtype B and 6 subtype non-B samples were used for RTP and V3 sequencing, three HIV-1 subtype B samples were run in triplicate (samples 37, 38 and 39) and two HIV-1 subtype B samples were used for the dilution series (samples 40–44 and 45–49). The RTP, dilution samples and triplicate samples are cultured recombinant virus, whereas V3 samples are cultured samples from patient isolates. The viral titer for each is shown. Table B: Primers. Table C: Details of amplicon drop out across sites per amplicon. Lack of amplicon production was reported by each site as any amplicon measuring less than 1 ng/μL or that was comprised of primer dimer alone. All amplicon concentration measurements were taken following PCR and purification. Table D: Drug resistance mutations found only by UDS. Details on reports of each site. The summary of the data are given in table 4. Hits, number of reads reporting the variant; denom, number of total reads at this position.(DOC)  Click here for additional data file
Genes (5): RTP1, RTP2, RTP3, RTP4, RTP5
